Source: Rummagene, which extracts columns of genes from supplementary tables. Genes are given as human symbols even where the study used another organism, and not in the table's order.

Genes (5): ACKR2, VEGFC, GAPDH, VEGFD, FLT4
Column: v1.xml-TABLE_1-Gene

Paper: PMC13399718
